Source: Rummagene, which extracts columns of genes from supplementary tables. Genes are given as human symbols even where the study used another organism, and not in the table's order.

Genes (7): KIT, THY1, CD44, CD14, ITGB1, NT5E, CD34
Column: SCT3-8-1170-s004.docx-0-Supplementary_Table_S1_List_of_antibodies_used_for_flow_cytometry
Caption: using Kaluza software (Becton Dickinson and Company). Antibody information is listed in Supporting Information **Table S1**  Supplementary Table S1 List of antibodies used for flow cytometry Supplementary Table S2. List of antibodies used for immunohistochemistry Supplementary Table S3. List of primer sequences used for qRT‐PCR  Click here for additional data file

Genes (9): CXCR4, PTGS2, HGF, BDNF, GAPDH, NGF, IL10, IL6, CCL2
Column: SCT3-8-1170-s004.docx-2-Supplementary_Table_S3_List_of_primer_sequences_used_for_qRT-PCR

Paper: PMC6811697
